Gene lists read by software from the paper's tables and supplementary files (Rummagene). Names were converted to human gene symbols, whatever the organism studied; row order is not kept.

Genes (5): MMP2, CD44, TWIST1, GAPDH, ABCG2
Column: v1.xml-Table_2-Target

Paper: PMC6116517
